Paper: PMC11993127
Gene lists read by software from the paper's tables and supplementary files (Rummagene). Names were converted to human gene symbols, whatever the organism studied; row order is not kept.

Column: iovs-66-4-21.nxml-Table_2-Gene
Genes (12): COL8A1 CFH CFI CFB C2 C3 ABCA1 LIPC TIMP3 ARMS2 CETP APOE
